Paper: PMC8022111
Gene lists read by software from the paper's tables and supplementary files (Rummagene). Names were converted to human gene symbols, whatever the organism studied; row order is not kept.

Column: mmc1.docx-0-Supplementary_Table_1_PCR_primer_sequences_1
Caption: Multimedia component 1
Genes (15): CCN1, FBLN1, IBSP, COL5A1, KRT19, COL1A1, TNMD, CD24, YAP1, AREG, ACAN, CCN2, NCAM1, COL2A1, GAPDH
